Source: Rummagene, which extracts columns of genes from supplementary tables. Genes are given as human symbols even where the study used another organism, and not in the table's order.

Genes (22): LDB3 PLN STRN LMNA CSRP3 TNNC1 DMD TCAP TNNI3 DES PDK4 SGCD MYH7 MYBPC3 VCL ACTC1 CAV1 TTN TNNT2 ACTN2 TMOD1 TPM1
Column: IJG2015-204823.nxml--Gene
Caption: have failed to find an association with canine DCM in the cohort examined (see **Table 2**)  All genes investigated in relation to canine DCMNumberACTC164385ACTN2CAV1CSRP3DES18DMDLDB3LMNAMYBPC3MYH7PDK4PLN2 Doberman Pinscher, 2 Newfoundland, 2 great daneSGCD25STRNTAZTCAPTMODTNNC1TNNI3TNNT2TPM1TTN2VCL

Paper: PMC4525455
